Paper: PMC10349423
Gene lists read by software from the paper's tables and supplementary files (Rummagene). Names were converted to human gene symbols, whatever the organism studied; row order is not kept.

Column: 12916_2023_2954_MOESM5_ESM.xlsx-tumor_mutation_data_n_155_-gene
Caption: analyzed for this study are summarized as Additional file 4: Data S1, Additional file **5**  Additional file 5: Data S2. Detailed molecular information of the 155 patients evaluable for tumor-informed ctDNA mutation status from the MEDAL cohort
Genes (125): CCND1, GATA2, DNMT3A, IL7R, BCOR, RNF43, UGT1A1, PPP2R1A, EPHA3, MSH6, PTEN, RAD51D, LRP1B, NTRK2, KMT2D, SOX2, KDM6A, NOTCH1, MYC, IDH1, VEGFA, ARID1A, MAP2K1, PIK3CA, AKT1, CSMD3, VEGFC, RET, TP63, CDKN1B, NFE2L2, FLT4, CYP2D6, GRIN2A, RUNX1, MYCN, CDKN2A, CDKN1A, H1-2, EP300, TRPC5, DIS3, TRIM58, FGFR1, FANCI, ERBB2, ESR1, NF1, DPYD, KRAS, TERT, ATM, CBL, FGF4, PDGFRA, H3C8, H3C2, RBM10, IDH2, VHL, BRCA1, CDK6, B2M, ALK, EGFR, HRAS, MLH1, PAK5, FLT3, MTOR, PIK3R1, PIK3CG, EMSY, NTRK1, FGF3, CDH18, PMS2, KEAP1, MCL1, BRIP1, CARD11, FBXW7, RAD51B, MSH2, INHBA, SMAD4, BRAF, BRCA2, EPHA5, YES1, ROS1, POLE, APC, PTPRD, BARD1, EPHB1, GATA3, U2AF1, FANCA, NRAS, NTRK3, KDM5A, PALB2, VEGFB, CTNNB1, POM121L12, BLM, FGFR3, PIK3C2G, PTPRT, TGFBR2, SPTA1, TP53, BRINP3, CDK4, PDGFRB, AR, STK11, EPHA7, H3-5, TBX3, MET, RAD54L, RB1, CASP8

Column: 12916_2023_2954_MOESM5_ESM.xlsx-ctDNA_mutation_data_n_155_-Gene_name
Genes (62): TRIM58, ERBB2, CDH18, YES1, FBXW7, CSMD3, POM121L12, SOX2, BRCA1, CDKN2A, KMT2D, BRINP3, IL7R, MYC, PIK3CG, PIK3R1, SMAD4, RET, EPHA3, TERT, KDM6A, PTEN, TP63, DIS3, NTRK1, TP53, MSH6, PMS2, FGF3, POLE, KRAS, GATA3, KEAP1, PTPRD, FGFR3, CDK4, PIK3CA, EGFR, CDK6, ROS1, GRIN2A, RUNX1, FGF19, STK11, NFE2L2, PDGFRA, TGFBR2, APC, LRP1B, EPHA5, ARID1A, RNF43, EPHB1, MET, FLT4, NF1, RB1, TRPC5, BRCA2, PAK5, B2M, BRIP1
